Gene lists read by software from the paper's tables and supplementary files (Rummagene). Names were converted to human gene symbols, whatever the organism studied; row order is not kept.

Genes (186): C1QL3, LYPD3, MCF2L2, TRPM4, ABCA13, FRMD6, ACTG1, CREB1, PADI3, ARL15, TMC7, IRGQ, YARS1, PHGDH, ATRNL1, OSBPL6, S100A14, EBI3, ITPR2, PER3, SAMD9, SNAI1, RSAD2, PPM1E, GPR183, C4orf33, VWCE, PITX1, HIVEP3, SPRY2, STN1, KRT17, FSD2, RGCC, RFXAP, FA2H, KLF4, PDK4, SORCS2, LDHD, OGDHL, STOML1, SPINK5, PTK2B, ANKRD2, PCDHB11, PITPNM3, MFAP2, ACER2, FSTL4, IFIT1, ACTB, MAMLD1, KSR1, ART1, LGALS9B, TEP1, LRRN2, CACNA1E, PREPL, SPOCK1, ANKRD37, ZFP90, LGALS9C, JAG1, SMAD9, MAPK8IP2, SOS1, LRP2, AKR1C2, THRB, SPINT2, MMP17, TRAF1, ITGB4, CLIC4, DOCK8, H4C15, PLEKHG4B, C1GALT1C1, MYOT, TRIB3, LEFTY2, SIRT4, FAM124A, ZFAND1, OLFML1, LPAR2, SULF2, MAPK12, ACKR3, LIAS, NPC2, GRPEL2, KRT13, ANXA1, C1QTNF1, RGPD2, PGCKA1, ZNF430, ARL4C, ENC1, PLCL1, BST2, RUNX2, IGFL1, SCOC, SHMT2, PTX3, CUBN, ADAMTS10, MISO1, PDGFRL, ZCCHC12, ANK3, HOXC4, DACT1, B3GAT1, IFI44, TENT4B, PTGFR, EN2, SLC16A8, MALL, KCNJ6, CNTNAP3B, ZNF213, SLCO1C1, RGS9BP, OLFM4, COL5A3, LTBP1, HSPB6, GGT5, SLC16A9, LYST, AHR, HLF, PTPRE, CBY1, CCND1, OAS1, GLS, SERPINA3, TPO, ITGA2B, RIPK4, EGR1, GALNT10, XK, FAM50B, TARS1, SCNN1D, MUC3A, DDIT4, GJC2, NPAS2, WIPF1, FLRT3, SHOC2, GPR3, IGFL2, ANGPTL2, IFI6, RIMS3, XBP1, GLI1, CYTH1, MX1, PPDPFL, MGP, FBP1, RAD51B, CFAP45, FAP, PDZD7, NOTCH3, PADI1, FRA10AC1, CHST7, A4GALT, S1PR3, PPP2R2B, TIPE3, CORO2B, ABCB5
Column: 12943_2020_1179_MOESM5_ESM.xlsx-Sheet1-id; 12943_2020_1179_MOESM5_ESM.xlsx-Sheet1-Symbol
Caption: analyses. Differentially expressed genes (DEGs) in Lv-vector and Lv-circFNDC3B-218aa groups were analyzed (Additional file **5**)  Additional file 5. DEGs were screened

Genes (10): OAS1, IFI6, SMAD9, RSAD2, MX1, IFI44, FBP1, IFIT1, GAPDH, BST2
Column: 12943_2020_1179_MOESM1_ESM.docx-0-Primer_name
Caption: by the ΔCq method. All primer sequences were given in Additional files 1 (Table **S1**)  Additional file 1: Table S1. The primer sequences used in this study

Paper: PMC7114813
